Gene lists read by software from the paper's tables and supplementary files (Rummagene). Names were converted to human gene symbols, whatever the organism studied; row order is not kept.

Genes (100): RAB1A TRAPPC12 ARK2C HAUS3 XDH XBP1 MXD1 CNOT9 CTDSP1 CRYBB1 ADD1 FGFR3 ZNF142 ZNF638 ADRA2C EMILIN1 PAIP2B MSANTD1 GAS2L1 CENPA CCDC117 C22orf31 HTT SLC75A1 RNF212 DNAJC5G KREMEN1 ASPNAT CYP27A1 HGFAC RRP7A NRP2 TMEM175 SLC49A3 EXOC6B AAMP CGREF1 MAPK4 SNRPG PCGF3 GRK4 TMEM129 SLBP YIPF4 OTOF PDK1 SMCHD1 MAPRE3 EWSR1 TGFA ANTXR1 AAK1 OPRPN TRIM60 METAP1D ME2 GALNT14 ZDBF2 ARHGAP25 GALNT7 MCEE CMKLR2 ADH4 SLC30A6 SLC5A6 FGFRL1 HADHA BLOC1S4 TEX261 LETM1 SMIM21 DPY30 CFAP65 OTOP1 NICOL1 PCBP1 RGPD4 TTC27 OCIAD2 NFU1 STK36 RMC1 BCL11A TACC3 PLCD4 SPATA31H1 GLI2 SH3BP2 BCS1L DCC KHK MXD4 UCN PREB FAM53A GFPT1 CDK5R2 ZNF407 ZFYVE28 FAM13A
Column: JSP2-8-e70109.nxml-TABLE_1-Gene_symbol; JSP2-8-e70109.nxml-TABLE_1-Ensemeble_ID

Genes (2259): ZNF732 TMEM185B DCHS2 DARS1 KIT RNF125 OR6B2 HOXD9 GAR1 SIGLEC15 BST1 NEFH MIB1 KDELR3 RAB28 DGUOK AGBL5 RMND5A GSTT2 PATZ1 ARMC9 RBM44 DNAJC27 MAPK12 PPP3R1 ADGRA3 CELF4 LRPAP1 ASTL ARHGAP25 EMID1 ATP9B EML4 GGT1 CXCL9 CLEC4F ITGAV NCKAP1 NAAA LRRC30 STAMBP PTPRN CFAP65 RHOQ ENAM RAD51AP2 G6PC2 BABAM2 CFI TEC DSG4 SPCS3 PIAS2 TMEM214 SERPINB7 MCUB SMIM31 NOAZFP CLDN24 UFD1 ISX HSPA4L C2orf69 AGXT CCBE1 ALPP CRYBB3 C18orf63 LMF2 GPBAR1 CLUL1 WDR17 SEZ6L ZNF513 RPS7 VIL1 DUSP11 SLC11A1 CARD10 NDUFA6 NDUFA10 FZD5 LETM1 CEP135 FGF5 SLC7A11 HAUS3 ROCK2 DHX57 VRK2 XPO1 REG3G NPHP1 MPPED1 CHST10 CALCRL ARHGEF33 KCTD17 CCDC88A CDKN2AIP LRRC75B SCARB2 LRBA UGGT1 SLC25A4 TMEM127 MRPS18C PLGLB1 APCDD1 NFE2L2 RFX8 CNPPD1 SH3BP4 CCL20 CPLX4 HOXD3 ADH6 FABP2 RAPGEF4 LRRTM1 DCAF16 NDUFB3 ARSA STK17B GALNT5 TMPRSS11E ATG9A PRKG2 ABRAXAS1 CENPO LARP7 SMDT1 KCNJ4 SCLY WDR54 JOSD1 BCR UBR3 BOLA3 ZDBF2 GATB PLXNB2 ERMN PID1 BOD1L2 RASSF6 TUBB8B ACVR2A UCN AFM MEMO1 SMARCB1 TUBA8 IL17RA UQCR10 SEC24B SEC11C FREM3 TANGO2 NWD2 MXD1 TLR3 SCTR SLBP EVC SMR3B GYPC NXPH2 TRMT2A SMAD7 SNU13 TBC1D14 SHROOM3 NDUFAF7 CIMIP6 SCRN3 MSANTD1 CNNM4 ASB18 METTL5 CCDC110 PNPT1 NF2 HHIP FRZB CCSER1 MFF TRIM60 NTSR2 EHBP1 SERTAD2 CSDC2 BCL2L11 RABL2B MTTP NUCLEOLIN OTOF IGFBP7 PTCD3 NPTXR LDAH PEX13 HAND2 CBX7 DUSP19 EPAS1 PMS1 LDLRAD4 GALM UPK3A MN1 RTN4 NDNF HTR2B DRICH1 LGI2 SLC8A1 SH3BP2 MAPK10 HECW2 CCDC142 TRIM61 FAM193A GALNT7 FASTKD1 REV1 UTP3 ANXA5 TXK UGT1A6 PREPL ELFN2 FBXL5 CCNG2 ARL5A NOA1 LANCL1 LIMCH1 TNRC6B RPRM FGF2 ADH1A LMAN1 HOXD1 STAT1 RNF150 GBA3 ANKRD44 MTERF4 EDAR CRYBA2 RPIA AQP4 TLR10 SEC14L4 MAPRE2 FGB DSEL H2AZ1 RTL10 DCAF4L1 OTOS PTPN2 CFC1B ADH5 PRADC1 SLC25A12 FAHD2A COQ10B FIGN TLR6 GPR35 SOWAHB PTPN18 LYG1 ZNF638 EHD3 ASB1 PIK3C3 CACNB4 BTC IL1RN LPIN2 TNFAIP6 MIOX MGARP ARHGAP10 CYTL1 PIGN REEP1 WDPCP HMGB2 BOD1L1 CELSR1 CPS1 DTYMK TIFA NFKB1 MYL12A PKDCC ERCC3 CFAP99 DPYSL5 CATIP SMC6 MSH6 SUMO1 HTT ARHGEF38 MYO5B MFSD2B THAP9 PEX26 DBI SLC30A6 LYAR PLK4 STEAP3 RTL6 PLGLB2 THAP4 FASTKD2 CBX6 KHK BLOC1S4 WDR35 CROCC2 AAK1 ANAPC10 CDKL2 DDX60 PRDM5 PACRGL SULT1B1 CRYBA4 DDX60L SLC7A4 ATP10D STIM2 VIT SAP30 UCHL1 DDT THOC1 GYPE TMEM150C SPATA18 SLC20A1 CENPM LRRTM4 TANK SLC5A4 RPS27A C2orf92 MOB1B ZSCAN30 VEGFC CCDC85A TDO2 KDM3A EIF4ENIF1 C18orf32 TXNRD2 NCK2 GASK1B CCDC138 SGMS2 ATP8A1 B3GALT1 TEX44 GSC2 RNF25 KIAA2012 SPDYA CHRNA9 SLC10A4 SCN9A ERVMER34-1 DAW1 SNRNP27 PPM1G TIGD1 TTC38 UGT2B10 CHRNA1 PGCKA1 CYBRD1 STK32B UFSP2 DCTD ING5 EIF2AK3 KCNE4 SPATS2L TMEM178A ALKAL2 TFCP2L1 SMARCAD1 IFIH1 PNO1 ACTR2 SLC9A4 IMMT CDH20 IRS1 ECRG4 ASIC4 SLC16A14 NBEAL1 XIRP2 PARD3B TRAPPC11 CD28 TSN MGAT4D DDX17 REG3A CXCL1 SH3YL1 PDCL2 ERLEC1 CABYR CASP3 ZFAND2B SP100 STARD7 PSME4 C2orf42 RBMS1 TRABD ATG4B PRR27 PLA2G12A GEN1 TSLIG3A DPP4 HDAC4 GLI2 PNKD DRD5 CAD UGP2 OTOP1 RAB31 C4orf51 NR3C2 POLR2F ATF2 IL2 NPAS2 CCKAR STARD6 ZC3H8 ELOA2 SERPINB8 AP1S3 RNASEH1 HNRNPLL MAFF XRCC6 SLC39A10 DRG1 UGDH TMEFF2 SELENOM MPPE1 TMEM33 ENPP6 SPECC1L IL1B PARM1 PGM2 C4orf33 SCRG1 SUPT7L RAB27B SLC25A17 RPL17 PCGF1 PLA2G6 DLX1 MRPS5 FZD7 OSBPL6 ANO7 LONRF2 SEPTIN5 FBLN1 LNPK KCNF1 CWH43 TEX261 MRFAP1L1 TIA1 UBXN2A C22orf15 PROM1 NBAS MDH1B LAMA3 CXXC4 IKZF2 ETFDH FAM171B TRMT10A HNRNPD GYPA OXER1 IL17REL CCDC178 FAM53A OPRPN CCDC134 MSH2 LOC124905976 MOGAT1 PLEK RNF215 NEK1 RBM43 ACTG2 LYPD6 WDR1 CPZ NGEF TPO FAM13A ADH4 HTRA2 PRKAG3 RAB6C NIPAL1 CMKLR2 BOK RPL31 EPCAM ZNF142 SAP130 CHEK2 XKR3 ITSN2 DUSP18 MREG RPE TET3 L3MBTL4 SCLT1 NDUFS1 NCKAP5 DKK2 SGSM3 RTKN SLC19A3 RALB ATIC MITD1 AP1B1 SMYD5 CBY1 SIX2 RNF4 IL38 UBA6 GALR1 ZNRF3 R3HDM1 DDX1 ERICH2 DSG2 STPG2 MC5R MTCL1 EFR3B ADGRL3 GPR17 GEMIN6 HS6ST1 CYP4V2 CSF2RB SERPINB10 MAPK11 SF3B1 MFAP3L CFAP210 SMPD4 SLC4A5 LYPD1 CFLAR HMSD PANX2 CTAGE1 PLAC8 TGOLN2 CCDC148 STAP1 RGPD8 SEPTIN3 MPV17 LCORL SEC24D DYM KCTD18 GSX2 NRBP1 ZAR1 ZNF804A KIF5C PLA2R1 AMTN GLRB TRMT61B COBLL1 CFAP184 BCS1L HS1BP3 OBSL1 FHIP1A IRF2 EPG5 FBXO11 ATAD2B DDX18 SLC5A7 MAP3K2 CDH19 SNRNP200 PSMD14 CYB5A ANKZF1 STRADB ZGRF1 LARP1B HPS4 CUL3 ZEB2 TNFRSF11A ZRANB3 INPP5J HERC3 LOC124906010 HSD17B11 GRAP2 CABP7 ZNF721 CIB4 POLDIP3 ZC3H6 PROC GRID2 NEUROG2 GUCD1 GRIA2 TSPAN5 C22orf31 HNRNPA3 AGA LHFPL7 INTU PDE6D MYOZ2 DEFB131A GCG MAD2L1 SGSM1 GNRHR POTEJ JADE1 TFIP11 COA5 ANKRD30BL HOXD12 SGO2 SMIM45 GPR78 SLC9B2 UGT2B28 TANC1 NAGA ABI2 NKX6-1 RRP7A LRATD1 CRIPT TMEM163 TGFBRAP1 MERTK EN1 SEC14L2 BIN1 DAPP1 CXCL8 CASP8 NOP14 LEF1 MOB4 POTEH ABHD18 DPP10 CECR2 MARCHF4 ELAC1 MCM6 RMDN2 TCF20 MRPL44 GUCY1A1 MOCOS COL3A1 SERPINB11 TMEM184C PF4V1 STX18 KIF3C FAM114A1 MYO7B ZBED11 MRPL1 CDCA7 ADD2 RETREG2 RIF1 MDH1 WDR19 GABRA4 MTA3 ZFYVE28 SCN3A FMNL2 FAP REG1B ADAD1 GPR148 BLTP1 LHCGR HNRNPDL DOK1 KLHL29 CALM2 PXDN STOX2 SOWAHC RNF144A CCDC68 NABP1 NDUFC1 ATP5F1A IFT54 PCBP1 KCNS3 ST3GAL5 GAS2L1 MTX2 RAPGEF2 FAM110C FAM117B CLDN5 LRIT3 LRRC66 ANKRD17 FSTL5 SRD5A3 RASD2 COL4A4 COX18 ZNF518B CDPF1 TRAK2 MGST2 ATP5MC3 TMEM237 ZNF385B HTN1 ADGRF3 ING2 RAB17 STON1-GTF2A1L FN1 THSD7B PRPF40A FTCDNL1 TADA2B DOK6 USP53 PACSIN2 GGA1 PTH2R NR4A2 EP300 ANKRD37 HTN3 REG1A KIDINS220 EWSR1 HOPX JAKMIP1 TTC27 KLKB1 KCNJ13 KIF1A NELFA AOX1 ZCCHC4 LZTR1 TRAPPC8 FRG2 ACTR3 BBS7 IHH SFRP2 LAPTM4A BPIFC NT5C1B TRAPPC12 RBM45 BMP2K MARCHF1 SLC4A10 SLC5A1 TTLL12 NT5DC4 SOS1 P2RX6 PCARE DERL3 MOV10L1 ART3 ADAM17 PRMT9 HPGD POLI DQX1 KREMEN1 PSTPIP2 ANTXR1 PNPLA3 WWC2 ESS2 NPPC RASGEF1B TMEM121B UPB1 LDB2 SLIT2 POLR1A ANXA10 TM4SF20 SBF1 PGRMC2 B3GNT7 WBP2NL ZNF516 MMAA MRPS9 FGFRL1 USP37 LTBP1 HSPD1 EPHA5 TBC1D19 LRP1B TKTL2 COPS7B ARHGAP24 COL6A3 BMPR1B FAM168B DES C1QTNF7 USP18 MEX3C HSBP1L1 ARAP2 ASPNAT CRYGB GLS ATOH8 LAMA1 TRABD2A RAPH1 CLNK GCA SLC25A31 GABRG1 TDRD15 RALBP1 FKBP7 PHOX2B KANSL3 WDSUB1 ABCB6 EGR4 AFP FOXI3 GAB1 TSPYL6 LOXL3 RASL10A UBE2K CABS1 KCNK3 CD38 UXS1 MAT2A HSD17B13 MZT2B MPP4 UGT2B11 GK3 CXCL11 FSHR SPMIP9 INPP4A METTL8 POU4F2 NMUR1 RPL9 C18orf54 GTPBP1 SPTBN1 ZAP70 FECH MBOAT2 RHBDD3 DUSP28 ENTHD1 GAD1 MRPL30 HPCAL1 ASNSD1 PARVB LIMS1 PAQR3 PRIMPOL PIGF C2orf68 SLC35G4 PTPRM CSNK1E XPNPEP3 CYRIA XDH IL1A POTEE NEURL3 SERPINE2 NFXL1 DNAJB2 SCD5 POMC ACADL ICA1L LIAS MYH9 ZNF396 SLC9A2 SLC4A3 PTRHD1 NCF4 LAMTOR3 SHISA3 RAB11FIP5 CRKL CLHC1 MEIS1 SMYD1 OLA1 DNAL4 CIMIP4 SKOR2 CHST9 FBXO15 ANKAR CPLX1 TYW5 HERC6 ZNF827 MAP9 ADH1B ARSJ SLAIN2 SCFD2 MRPL40 ANXA4 NYAP2 GREB1 ZCCHC2 POLR2D INHA PPIL2 F11 SCN1A PITX2 SLC10A7 SUSD2 DAPL1 RAB10 DRC1 TMPRSS6 ITGB6 CSRNP3 RFTN2 FAM228B ACOXL SMAD1 MCEE SNTG2 UGT2A3 AIFM3 GAK FBXO36 FRYL TBC1D1 CWC22 PMAIP1 NEB SPOCK3 METTL14 FNIP2 PLCL1 HADHA TUBA3E FHL2 CAB39 NDC80 FAM227A EPC2 DCDC2C PPBP RMC1 NEUROD1 KLHL2 TTN FAHD2B PKP4 DYNC2LI1 RPL3 DIS3L2 CCNA2 FABP1 RPL37A RHOH C4orf54 GIGYF2 ASXL2 SP140L E2F6 HYCC2 CDH7 CLK1 SH3BP1 TMEM200C FGG CYS1 UGT2B15 ANKMY1 CAPG MRPL35 FHDC1 DTHD1 SERPINB12 SMIM43 SPARCL1 SAMM50 CMPK2 TMEM129 EMCN TRIM2 ADD1 OST4 SLC35F6 ACSL1 HAUS1 CKAP2L MXD4 TEF TCN2 PUS10 MAP3K19 DCTN1 TACR1 CACNA1I ZNF397 FEZ2 CNGA3 SREBF2 COL4A3 AMER3 PROM2 YPEL5 RESP18 CRIM1 CTLA4 GALNT14 RGPD2 ATP8B1 FSIP2 SLC4A4 CYP1B1 ATRAID CSN2 KCNJ3 PRR14L UGT2B7 EIPR1 PTMA C1QL2 TUBA3D TAB1 TTC28 TOM1 RGPD4 MARCHF7 PCDH18 QTMAN MYL5 SMIM14 CRYGD TACR3 ZDHHC8 IFT70A ALB NDUFV2 BIK SPMAP2L SPP1 PTGR3 ACSL3 ATOH1 PPP1R21 NOTO POTEC TSLIG2 MYT1L SNED1 EFHD1 FGFBP2 RNF175 GPATCH11 LOXHD1 GAREM2 MARCO DLGAP1 PIM3 SCN7A GCAT THUMPD2 IDUA DIPK1C SPP2 GRXCR1 PDS5A PRR5 MAPK8IP2 MALL PICK1 NOP58 KANSL1L GATA6 COPS8 CD8B TOP3B YIPF4 ZFP42 NOL10 CHRNG DCC SMARCAL1 ROCK1 TIMCC TMEM87B CXCR1 SMARCA5 CRYBB1 CCDC150 ITM2C MTHFD2L KCNIP3 CXCL5 SLC3A1 GPR55 MEPE PLEKHM3 GNB1L WNT10A C2orf66 POTEI ZSWIM2 ODAPH ZNF532 CHCHD5 PRKRA N4BP2 PDLIM3 IQCM IMP4 CISD2 MOB1A SPINK2 CC2D2A SOCS5 EPGN MBP SLC4A1AP PDCD1 GRPEL1 CNOT9 LMAN2L GALNT3 GPM6A PSAPL1 CASP10 CYTH4 KIAA1671 MUC7 LCT NMS LPIN1 BCL2L13 ARL9 LCLAT1 UGT2B17 STAM2 NSD2 STK36 TTC32 TMPRSS11D CNOT11 HEATR5B SSB SULT1C3 VWA3B STK25 ITGB1BP1 B3GNT2 APOL4 METTL4 IWS1 SP5 ORC4 TGIF1 PASK EVA1A GLRA3 TCF7L1 HADH FARP2 STATH TBX1 GULP1 COQ2 LYG2 TMEM184B APOBEC3H HOXD8 PELI1 MFSD6 SLC23A3 MRFAP1L2 SYCE3 MZT2A NCAPH TNFRSF13C CCDC93 BEND4 SCOC SGCB SEPTIN11 GCFC2 ABCE1 RIT2 CXXC1 ARK2N CASP6 RBM46 TMEM191C FBXO8 STK39 TTC21B SKA1 ARLN SH3TC1 OSM CEP68 ANKRD36C TMEM150A MYO1B SERPIND1 RNF185 COPS9 CRYGA CCDC74B CAPN10 TMA7B TACC3 BCL2 WDR12 CNDP1 VAMP8 RTP5 CSN3 ANAPC4 SCN2A GRK4 ARVCF DGKQ C1GALT1C1L IFT172 IL36G RGPD3 UBE2F POLR1B CAMKMT CHMP3 PAPOLG NLRC4 SH3D19 FRG1 INHBB CRELD2 CYB5R3 ALPK2 PDCL3 USO1 WDR43 CRYGC VAPA YWHAQ HPF1 TUBA4A FAT4 TRIML2 OSTC TOGARAM2 ARFIP1 SMR3A SOD3 NEIL3 SULT1E1 METTL21A FGFBP1 PTPN13 QDPR IDH1 NKX1-1 CARF CCDC158 MC2R JCHAIN KLB ACKR3 S100P OCIAD2 CIAO1 SACK1F DNER NAGK CHPF MAIP1 UCP1 TSPO APELA EIF2AK2 SMAD4 IL21 TMEM17 HORMAD2 CERS6 CERKL MATN3 ZNF74 TIMP3 ALPG PDE6B TNIP2 KIAA0232 PHLPP1 EPB41L5 ZNF280A POLE4 CFAP36 UVSSA NPY1R TRIML1 RFC1 UNC5C PHETA2 PLRG1 NSUN7 BOLL CCDC116 CNOT6L CEP76 TOB2 CXCL3 KCNG3 L3MBTL2 NAA11 TMEM175 ACAA2 MB CNNM3 DNAJB14 EIF4E CXCR2 GPAT2 HADHB KLHL14 SDC1 SF3B6 DDIT4L MYOM1 SPON2 EXOC1 CCDC149 TP53I3 DGCR6 CNGA1 INSIG2 RASGRP3 RGS12 RNF152 GFPT1 PSMA8 MRPL53 TRIM54 FIGLA PPM1B IL36B WFS1 GUF1 AADAT SULT6B1 WNT6 GRAMD4 TMEM154 MICALL1 FAM184B CRMP1 PPP1R7 DCAF17 CDS1 ETAA1 RAB36 GNLY CPSF3 CFAP221 SOX11 ITPRIPL1 CTNNA2 TIGD4 MED15 SPRY1 KLHL8 TRIOBP GMPPA SMTN UBE2E3 APOBEC3B AGPS DHRS9 DNAJC10 C2orf76 TYMS ESPNL NPNT FNDC4 TNP1 CHAC2 AGFG1 RCHY1 CIMIP2C ANKRD30B ITGA6 KLF11 PTPN4 ODC1 HSCB TSGA10 EMILIN1 RNMT ANXA3 NAB1 MYO18B NEMP2 MROH2A LAP3 HOXD11 KDR PDGFRA DOCK10 IAH1 TIGD2 DPY30 NETO1 NHEJ1 PIEZO2 DYNC1I2 PAPSS1 APOL6 AGAP1 EIF5B C2orf80 PDE1A MAP4K4 LIN54 PPAT AFG2A STK11IP NICOL1 CENPE SETD7 CCT4 EDNRA PECR GKN2 RXFP1 BMP3 CEP44 MYO3B QPCT SP9 PSMD1 KYNU ASAP2 LYPD6B UNC50 ICOS SP140 TYMP TMEM156 PITPNB TLX2 ARHGAP15 MTMR3 KATNAL2 NMU NMI EEF1B2 ACP1 MMRN1 LIMK2 METAP1 CAPN14 ALG12 MAB21L4 INO80D SLC49A3 PRKD3 NIF3L1 TMEM37 UGT2B4 GPR155 TMEM192 TIMM21 CCT7 CDKL4 YES1 MANBA BMP10 POLR2B RNF212 KRTCAP3 RBPJ FAM240C MFNG CYP2U1 APOB SMIM21 CEBPZOS PNPLA5 COMMD1 AFF1 SRBD1 EIF2B4 ZBTB49 CIDEA SMCHD1 VPS54 SERPINB3 TAF1B TMEM165 ZNF407 RABL2A EPB41L3 CLRN2 PAX8 TLK1 KIAA0930 GLB1L LRPPRC MTLN DMP1 FANCL C4orf50 ERFE TMPRSS11F FBXW7 NUP50 FOXN2 COL25A1 NPC1 LRP2BP ENOPH1 TBCK SLC26A1 ZC3H15 IMPACT KCNH7 CYTIP CIRSR SESTD1 SNX25 SIRAL2 PRKCE TOMM22 NUP54 TXN2 FOXRED2 SYNGR1 CYP2D6 RAB1A TMSB10 TFPI HNMT PROKR1 IBSP RHOB FAT1 IL37 KLHL22 MAP4K3 PCDH10 NOL4 USP39 LIPG SDAD1 PSD4 TLR1 SLC9B1 RNF181 SORCS2 PRR30 XRCC5 GPC1 TMBIM1 MND1 WIPF1 SLC40A1 DNAJB7 USP38 SNRPG MPHOSPH10 ANKRD39 MMADHC TTC39C EVX2 PIWIL3 NEDD4L IL36RN SFI1 SEPTIN2 UBXN4 NFU1 ZNF521 CLASP1 REL NAA15 ASB5 NPY5R SPHKAP MC4R KCNK12 GRB14 C2orf78 CCDC74A ADH7 ITGA4 BID PAIP2B CXCL10 PDIA6 LSM6 SANBR RGPD1 TRPC3 DYSF SEL1L3 GPD2 NCAPH2 DHX15 TMPRSS11B PHOSPHO2 TUBB6 CCNT2 FBXO41 ENPEP GTSE1 C4orf46 PLEKHA3 COX7A2L SEPTIN10 G3BP2 TMEM128 PUM2 SALL3 RAB3GAP1 FEV CDH2 GMCL1 SLC35F5 ANKRD50 SLC30A9 GSTCD SLC39A8 ATP6V1C2 PRDM8 GNPDA2 ZFP36L2 BAZ2B ANKRD12 CFC1 SUN2 SCUBE1 SNRPD1 EML6 ACYP2 PCGF3 PGAP1 UBE2D3 ABCG8 CAVIN2 ST8SIA3 PDE5A MALT1 CCDC102B HIC2 HOXD10 CIMAP1B WDR33 GORASP2 IL33R ACMSD LNX1 KCNG2 TTLL4 EXOC6B HDLBP C1D RHBDD1 REST EIF3L MRTFA SERPINB5 USP40 M1AP NAT8 ST8SIA5 MFSD8 PPP4R1 HPGDS UNC80 ANKRD29 PPID ACVR1C GK2 NKX3-2 HJURP RAMP1 GGTLC2 RETSAT YIPF7 RTTN THOC5 GAL3ST2 SLC1A4 GALNTL6 AMMECR1L PVALB GABRA2 DTNB LIMS2 EIF3D NCOA1 CDK5R2 NRXN1 ELMOD3 FAM241A EREG CPE NDST4 MTIF2 EFCAB6 INTS12 TTLL1 GBX2 MRPL19 SLC38A11 RPL34 AAMP FAM47E CPO ZNF514 PPARA GCC2 CORIN ATL2 SLC2A9 TLR2 MCAT CATSPERT SP110 HES6 PI4K2B ADRA2C HMOX1 GRHL1 TMPRSS11A SPAG16 ODAM CD207 FIP1L1 RUFY3 TCF23 AIMP1 TNIP3 USP46 TMEM177 TXNL4A AMBN ETNPPL SEC14L3 THNSL2 GPN1 GRK3 CGREF1 GPR39 ERBB4 TXNDC2 ARHGAP28 PARVG WDFY1 HOXD4 HERC5 SPRED2 PPP1CB CLGN BZW1 CREG2 TET2 KLF7 NOSTRIN PLB1 ANKRD36B SLC14A1 RGL4 SNORC RNF149 DCLK2 SEH1L FKBP1B PALLD KRCC1 GRSF1 TTC31 ADAM29 GCKR BCL11A ABCA12 EFEMP1 SPMIP2 SULT1C4 NRP2 METAP1D CTBP1 COMT FAM228A PPM1F ADA2 CYP20A1 DNAH7 GTF3C3 CPT1B RBFA UGT8 MOGS FAM178B CYP27C1 ARL4C INO80B FBLN7 NAP1L5 AQP12A HGFAC CAPN13 SHISAL1 PPA2 GALNT13 KCNIP4 ST6GAL2 ZNF70 MAP2 ADAM23 SYN3 MSX1 BDH2 LRRC74B IL36R KCMF1 BANK1 NUDT6 CLCN3 OTX1 ANKRD36 GABRB1 RRH C2orf72 UPP2 LRP2 ABCG5 NPFFR2 SPEG PFN4 H1-0 PRODH SLC25A1 OSBP2 MAPRE3 NUP35 CHN1 NPY2R NAF1 FAM124B ELOVL6 KLHL5 PCYOX1 BBS12 LGALSL RELL1 SNCA SGPP2 BBS5 TMEM18 ALLC CENPC ACOX3 TPRKB RNPEPL1 UBE2L3 DMC1 TXNDC9 TMEM144 PF4 DNAH6 TTC7A CNRIP1 PPP6R2 SATB2 PRSS12 SLC16A8 FLACC1 CFAP299 PAX3 ADAMTS3 MCM5 RBX1 SUCLG1 XBP1 MGAT4A INO80C CENPU C22orf42 CD8A TCF4 HTRA3 CTDSP1 VPREB1 DCK ASCC2 LIPT1 WDFY3 MEI1 ZNF519 RSPH14 ADCY3 SLC35E4 ZNG1B HPSE KLF3 EIF4E2 MAPK1 MCFD2 RAP1GDS1 PCDH7 IFT70B KCTD8 PHF21B AFAP1 FAM161A SLC75A1 WDR75 PDHA2 SCG2 HELT PARD6G PLCD4 NEU2 ARK2C RTCB AUP1 TMEM131 ANTXR2 GPRIN3 PPP2R2C IL2RB DGKD CFAP97 GC RBKS TRIB2 MGAT5 CCNI HELQ APOL1 SMAD2 CDK15 SERPINB2 EGF THAP6 C4orf36 CLTCL1 MAPK4 C4orf17 ANKRD54 RPS3A NUDT9 NIPSNAP1 ATP6V1B1 ARHGEF4 KLHL30 APBB2 PPP1R1C DGCR2 GPR75 TTC29 SELENOO SEMA4F QRFPR ABCB11 ANKRD23 DNPEP ACTR1B WDR7 POU3F3 HK2 TTL ARL6IP6 MED28 SEMA4C HAAO ANK2 VAMP5 COL5A2 CAMK2D HSPE1 SNRPD3 IGFBP5 D2HGDH HS3ST1 RASL11B SPATA31H1 SIX3 RIMBP3C SP3 POLN PDE11A CABIN1 MTNR1A PIK3IP1 AP1AR C1QTNF6 PER2 SH3RF1 PKD2 ZNF24 ITPRID2 SFXN5 DRC11 NSG1 ADH1C CXCR4 ATP5ME CXCL2 CNTNAP5 ARPC2 RTN4R FOSL2 TMEM131L IL18R1 CCDC157 CENPA PDK1 PES1 RUFY4 CIMIP5 GDF7 MRFAP1 MSTN IL36A RBFOX2 HDHD5 TSHZ1 EXOSC9 ELF2 ACVR1 ST13 FOXD4L1 ALS2 USP14 TRPM8 DNAJC5G CHRND CEP192 SULT1C2 SPATA3 EMX1 PDLIM5 ORMDL1 BMPR2 CPEB2 APLF MAL PPIG SELENOI YPEL1 OCIAD1 INPP5D CCDC121 ECEL1 TRIP12 TAPT1 FRAS1 SNX17 NOCT HDHD2 CTDP1 PPEF2 SAG TBC1D9 DENND6B PDGFC LGALS1 SH2D6 SEC14L6 CHKB INPP4B CLOCK ME2 GUCY1B1 RND3 FBXO7 TNS1 MYL1 MSGN1 GGCX BARD1 CFAP53 CBR4 CLIP4 HMX1 IGFBP2 SLC67A2 PYURF AKAIN1 COLEC11 THAP7 VSNL1 TTLL8 PLEKHH2 WDCP SMC1B ZNF141 MAN2B2 SERPINB4 STBD1 SPR SNAP29 PIGG ALPK1 FAM149A SLC5A6 FDCSP WNT7B STK16 COLEC12 POTEF AKAP19 SLC66A3 AFF3 EPHA4 STAT4 PJVK MAP3K20 TBC1D8 SF3A1 NEU4 MMP11 HIBCH INPP1 CHMP1B GGT5 ALPI PRSS48 CCDC141 TGFA CYP27A1 MAML3 PPARGC1A CEBPZ SLC25A18 PIKFYVE LGALS2 CACNG2 AASDH ATG16L1 FGFR3 VWC2L LY75 MAEA RSAD2 ALK RAB12 SERPINB13 IL15 TRMT44 PDGFB GREB1L PPP3CA MIEF1 SPC25 PPM1K MBD5 ZBTB7C LRAT COX7B2 SOCS6 SRP72 PREB VAX2 IL18RAP CCDC117 SERHL2 MLPH MSMO1 ORC2 AQP12B TMEM182 ABCG2 SLC2A11 NDST3
Column: JSP2-8-e70109-s001.xlsx-Table_S1-Table_S1_The_results_of_TWAS_analyses_in_cross-tissue

Paper: PMC12414482 (part 1 of 3)
